Paper: PMC11303523
Source: Rummagene, which extracts columns of genes from supplementary tables. Genes are given as human symbols even where the study used another organism, and not in the table's order.

Column: 41419_2024_6943_MOESM1_ESM.docx-1-Genes
Genes (19): DIDO1, PSMB1, CREBL2, GATA6, HMG20B, ID3, SREBF2, CSDE1, STAG2, CHD3, SMYD2, TSC22D3, XBP1, GATA4, TAF7, ZBTB7B, SNRNP70, CAMTA2, NFE2L2
